Gene lists read by software from the paper's tables and supplementary files (Rummagene). Names were converted to human gene symbols, whatever the organism studied; row order is not kept.

Genes (2191): AACS, AAK1, AAMDC, AARS1, AARS2, ABAT, ABCA5, ABCA8, ABCB8, ABCB9, ABCC1, ABCC8, ABCD3, ABCF3, ABCG2, ABHD10, ABHD11, ABHD12, ABHD14B, ABHD16A, ABHD6, ABL1, ABLIM1, ABRACL, ACAA1, ACAA2, ACAD8, ACAD9, ACADM, ACADS, ACADSB, ACADVL, ACAN, ACAP2, ACAT2, ACE, ACO1, ACOT1, ACOT11, ACOT13, ACOT2, ACOT4, ACOT7, ACOT8, ACOX2, ACOX3, ACP1, ACP6, ACSF2, ACSF3, ACSL1, ACSL6, ACSS1, ACSS3, ACTN1, ACTN2, ACTR1A, ACTR1B, ACTR3B, ACY3, ACYP1, ADA, ADAM10, ADAM15, ADAM23, ADAR, ADCK1, ADCY1, ADCY3, ADCY9, ADD1, ADD2, ADD3, ADGRG1, ADH5, ADHFE1, ADI1, ADIRF, ADK, ADO, ADPGK, ADPRHL1, ADRA1A, ADSL, ADSS1, ADSS2, AFAP1, AFAP1L2, AFDN, AGFG2, AGL, AGMAT, AGPAT3, AGPAT4, AGRN, AGT, AHNAK2, AHSA1, AHSG, AIF1L, AIFM3, AK3, AK4, AK5, AKAP1, AKAP10, AKAP12, AKAP19, AKAP5, AKAP8, AKR1A1, AKR1B1, AKR1C1, AKR1C3, AKR7A2, AKR7A3, AKT3, ALAD, ALCAM, ALDH16A1, ALDH18A1, ALDH1A3, ALDH1B1, ALDH1L1, ALDH2, ALDH3A2, ALDH4A1, ALDH5A1, ALDH6A1, ALDH7A1, ALDH9A1, ALG1, ALG11, ALG2, ALG5, ALKBH4, ALKBH7, ALPL, AMACR, AMDHD2, AMPD2, AMPD3, AMPH, AMZ2, ANGEL1, ANKMY2, ANKRD16, ANKRD29, ANO5, ANO6, ANXA11, ANXA2, ANXA3, ANXA4, ANXA5, ANXA6, AP2A2, AP3D1, AP5M1, APBA1, APIP, APMAP, APOL2, APPL1, APPL2, APRT, ARB2A, ARF4, ARFGEF2, ARHGAP1, ARHGAP12, ARHGAP21, ARHGAP25, ARHGAP39, ARHGAP44, ARHGDIB, ARHGEF10, ARHGEF25, ARHGEF37, ARL3, ARL6, ARL6IP5, ARMC10, ARNT2, ARPIN, ARRB2, ARSA, ARSB, ART3, ARVCF, AS3MT, ASAH1, ASAP2, ASAP3, ASL, ASNS, ASPA, ASPH, ASPHD1, ASRGL1, ASS1, ATAD1, ATAD3A, ATE1, ATG2B, ATG3, ATG4B, ATG7, ATIC, ATL3, ATOX1, ATP13A1, ATP13A2, ATP1B3, ATP23, ATP2B4, ATP5PO, ATP8A1, ATPAF2, ATXN3, AUH, AVEN, AVL9, B3GAT3, B3GLCT, BAALC, BAG5, BAIAP2, BAIAP3, BBOX1, BBS9, BCAN, BCAT1, BCKDHA, BCL2L13, BCR, BCS1L, BDH1, BDH2, BEGAIN, BHMT, BICD2, BID, BIN1, BKGD, BLOC1S2, BLTP3A, BLVRA, BLVRB, BMERB1, BNIP1, BNIP3, BOLA1, BORCS5, BORCS7, BPHL, BPNT1, BTD, BTN2A1, BTN3A3, C11orf96, C15orf40, C17orf100, C19orf12, C19orf53, C1QBP, C2CD2, C2CD2L, C2orf69, C2orf72, C2orf76, C3orf18, CA2, CA4, CA8, CAB39L, CACNA2D1, CACNA2D2, CACNA2D3, CACNB3, CADM1, CADPS, CADPS2, CALB2, CALCOCO1, CALU, CAMK1G, CAMK2D, CAMK4, CAMKK1, CAMKK2, CAMLG, CAND1, CAND2, CANX, CAP2, CAPG, CAPN2, CAPN5, CAPN7, CARHSP1, CARM1, CARMIL1, CARS1, CARS2, CASP9, CAST, CAT, CBR1, CBR3, CBR4, CCDC124, CCDC127, CCDC25, CCDC32, CCDC50, CCDC6, CCDC85A, CCDC88A, CCDC9, CCDC90B, CCDC91, CCDC92, CCDC93, CCS, CCSAP, CCZ1B, CD109, CD14, CD151, CD200, CD274, CD2AP, CD38, CD46, CD55, CD82, CDA, CDC16, CDC37L1, CDC42BPA, CDC42BPB, CDH13, CDH6, CDK18, CDS1, CDS2, CEND1, CENPV, CEP170B, CEP41, CERS1, CERS4, CES1, CFAP410, CFDP1, CFHR1, CFL1, CFL2, CHCHD2, CHCHD6, CHGB, CHID1, CHKB, CHL1, CHMP1A, CHMP3, CHMP4A, CHMP7, CHN1, CHN2, CHORDC1, CIAPIN1, CISD1, CISD2, CKAP5, CKB, CLASP1, CLASP2, CLCC1, CLGN, CLIC1, CLIP2, CLYBL, CMBL, CMC2, CMPK1, CNDP1, CNDP2, CNN2, CNN3, CNNM1, CNNM2, CNOT12, CNPY2, CNPY4, CNRIP1, CNTN2, CNTN3, CNTN5, CNTNAP2, CNTNAP4, COA1, COA4, COA6, COA7, COBL, COG7, COL18A1, COLGALT2, COMT, COMTD1, COPS7B, COQ10A, COQ3, COQ5, COQ6, COQ7, COQ9, CORO1C, CORO2A, CORO7, COX11, COX15, COX20, COX7A1, COX7A2L, CPE, CPLX1, CPM, CPNE1, CPNE2, CPNE3, CPNE4, CPNE7, CPNE8, CPOX, CPS1, CPT1A, CPT1C, CPT2, CPVL, CRABP1, CRACDL, CRAT, CRELD2, CRIP1, CRK, CRLF3, CRMP1, CRPPA, CRTAC1, CRYAB, CRYL1, CRYM, CRYZ, CRYZL1, CSDC2, CSE1L, CSPG4, CST3, CSTB, CTBS, CTNNAL1, CTNND1, CTNND2, CTPS1, CTSB, CTSH, CTSZ, CTTNBP2NL, CUL9, CUTA, CWC27, CWF19L1, CXADR, CYB561, CYB5A, CYB5R1, CYB5R3, CYBC1, CYBRD1, CYGB, CYP46A1, CYP4F11, CYP4X1, CYP7B1, CYSTM1, CZIB, D2HGDH, DAAM1, DAGLB, DARS2, DBN1, DBNL, DBR1, DBT, DCAF6, DCAKD, DCC, DCK, DCPH1, DCPS, DCUN1D1, DCUN1D2, DCXR, DDAH1, DDAH2, DDHD1, DDHD2, DDI2, DDT, DDX18, DDX42, DDX5, DECR1, DECR2, DENND1A, DENND4C, DENND5B, DEPDC5, DEPTOR, DGKA, DGKB, DGKE, DGKG, DGKQ, DGLUCY, DHODH, DHRS1, DHRS4, DHRS7, DHRS7B, DHTKD1, DHX36, DIAPH1, DIP2A, DIP2B, DIS3L2, DISP2, DKK3, DLD, DLG1, DLGAP2, DLST, DMAC2L, DMWD, DMXL1, DNAAF10, DNAAF9, DNAJA4, DNAJB1, DNAJB4, DNAJC10, DNAJC11, DNAJC13, DNAJC30, DNAJC8, DNAL1, DNM1, DNM3, DNPH1, DOC2A, DOCK5, DOCK7, DOCK9, DPAGT1, DPCD, DPH1, DPP10, DPP3, DPP7, DPY19L1, DPYSL3, DPYSL4, DPYSL5, DST, DTNA, DTNB, DTYMK, DUS2, DUSP19, DUSP23, DUSP3, DUT, DYNC1LI1, EARS2, ECH1, ECHDC1, ECHS1, ECI1, ECI2, ECM1, EEF1AKMT1, EEFSEC, EFEMP1, EFHD1, EFHD2, EFL1, EFNA3, EFNB3, EFR3A, EGFR, EHD1, EHD3, EHD4, EI24, EIF2A, EIF2AK4, EIF2B5, ELAPOR1, ELMOD1, ELP1, ELP2, ELP3, EMB, EMC1, EMILIN2, EML1, EML2, EML4, EML6, ENDOD1, ENDOG, ENO1, ENOPH1, ENPP4, ENPP6, ENTPD2, ENTPD3, EOGT, EPB41, EPB41L2, EPB41L3, EPDR1, EPHB2, EPHX1, EPHX2, EPM2A, EPN2, EPRS1, EPS8L2, ERAP1, ERAP2, ERC1, ERC2, ERGIC1, ERICH3, ERICH5, ERLIN1, ESD, ESYT2, ETFA, ETFB, ETFDH, ETFRF1, ETHE1, ETNPPL, EVI5L, EXOC6, EXOC6B, EXOG, F13A1, FAAH, FABP1, FABP3, FABP6, FAF1, FAH, FAHD1, FAHD2B, FAIM, FAIM2, FAM107B, FAM114A2, FAM120B, FAM131B, FAM151B, FAM162B, FAM171A1, FAM171A2, FAM177A1, FAM185A, FAM221A, FAM234A, FAM81A, FAM91A1, FARP1, FARP2, FARS2, FARSB, FAS, FASTKD4, FASTKD5, FBLN7, FBP1, FBXL18, FBXO2, FBXO3, FBXO6, FDPS, FDX2, FDXR, FECH, FER, FGD4, FGF1, FGGY, FHIP2B, FKBP1A, FKBP5, FLCN, FLNB, FLNC, FLOT2, FMN2, FMNL2, FN3K, FN3KRP, FNBP1, FNDC3A, FOLH1, FOXRED1, FPGT, FRRS1L, FSCN1, FSD1, FSD1L, FTO, FTSJ3, FUCA2, FUT8, FXN, GAA, GABRB1, GAD2, GAK, GALC, GALK1, GALK2, GALM, GALNS, GALT, GAMT, GANAB, GAP43, GAPDH, GARS1, GART, GAS7, GATD1, GBA2, GC, GCA, GCAT, GCC2, GCDH, GCFC2, GCLM, GCSH, GDA, GDAP1, GDE1, GDI2, GDPD1, GDPGP1, GFER, GFM1, GFM2, GFPT1, GFRA1, GFUS, GGA3, GGCT, GGH, GGPS1, GGT5, GIMAP4, GIPC1, GIT2, GLB1, GLG1, GLIPR2, GLO1, GLOD4, GLRX, GLRX3, GLRX5, GLS, GLS2, GLTP, GM2A, GMFB, GMPPB, GMPR, GMPR2, GMPS, GNA11, GNA12, GNA13, GNAQ, GNAZ, GNB1L, GNG12, GNG4, GNG7, GNG8, GNL3, GNPAT, GNPDA1, GOLGA3, GOPC, GOSR2, GOT2, GPAT3, GPC5, GPCPD1, GPD1L, GPNMB, GPR180, GPR37, GPR37L1, GPRIN3, GPSM1, GPT, GPX1, GPX4, GRAMD2B, GRHPR, GRID1, GRK3, GRK5, GRWD1, GSDME, GSKIP, GSN, GSPT1, GSR, GSS, GSTM1, GSTM2, GSTM3, GSTM4, GSTM5, GSTO1, GSTP1, GSTT2B, GSTZ1, GTPBP10, GUF1, GUK1, GYG1, GYS1, H1-10, H1-2, H1-3, H6PD, HAAO, HACD2, HACE1, HACL1, HACL2, HADH, HAGH, HARS1, HARS2, HBG1, HBG2, HBS1L, HCLS1, HDDC2, HDDC3, HDGF, HDHD2, HDHD3, HDHD5, HEBP1, HEBP2, HECTD4, HEMK2, HERC1, HEXA, HEXB, HGH1, HHATL, HIBADH, HIBCH, HID1, HIGD1A, HINT1, HINT2, HINT3, HIP1R, HK1, HLA-A, HLA-B, HLA-DRB1, HLA-E, HLCS, HMBS, HMGCL, HMGCLL1, HMGN1, HMGN4, HNMT, HOMER2, HOOK1, HOPX, HPCA, HPCAL4, HRAS, HRG, HS1BP3, HSD17B11, HSD17B12, HSD17B4, HSD17B7, HSDL2, HSP90B1, HSPA12A, HSPA13, HSPA1B, HSPA1L, HSPA4, HSPA4L, HSPG2, HTATIP2, HTR1A, HTT, HYI, IAH1, IARS2, IBA57, ICA1, ICA1L, ICAM1, IDH1, IDH2, IDH3A, IDNK, IDUA, IFI30, IFIT2, IFIT5, IFT27, IGF2R, IGFBP2, IGFBP7, IGLON5, IGSF21, IL16, ILDR2, IMMT, IMPA1, INA, INPP4A, INPP4B, INPP5A, INPP5E, IPO5, IQCB1, IQGAP1, IQSEC1, IQSEC3, IRAG1, ISCU, ISLR, ISLR2, ISOC1, ISOC2, IST1, ISYNA1, ITGA1, ITGA2, ITGA6, ITGAM, ITGB2, ITGB5, ITM2C, ITPA, ITPK1, ITPR1, IVD, JAKMIP1, JAKMIP3, JAM2, JMJD7, JPT2, JUP, KALRN, KANK2, KANK3, KARS1, KATNAL1, KBTBD11, KBTBD3, KCNJ9, KCNN3, KCNQ2, KCTD10, KCTD21, KCTD8, KDSR, KHDRBS2, KHK, KIAA0513, KIAA1549, KIF21B, KIF3A, KIFBP, KLHDC9, KYAT1, KYAT3, L2HGDH, L3HYPDH, LACTB, LACTB2, LAMA1, LAMC1, LANCL1, LANCL2, LARS1, LARS2, LBP, LCLAT1, LCMT1, LDAH, LDHA, LEMD2, LETMD1, LGALS1, LGALS3, LGALS8, LHPP, LIAS, LIG3, LIME1, LIMK1, LIMS1, LIN7A, LIN7B, LIPT2, LLGL1, LLGL2, LMAN1, LMAN2L, LMBRD1, LMBRD2, LMCD1, LMNB1, LMO7, LMOD1, LMTK1, LNPEP, LNPK, LONP1, LONRF2, LPCAT1, LPCAT2, LPIN1, LRBA, LRIG1, LRP1B, LRP4, LRPAP1, LRPPRC, LRRC20, LRRC40, LRRC47, LRRC57, LRRC8A, LRRC8C, LRRFIP1, LSG1, LSM1, LSM6, LSP1, LSS, LUZP1, LXN, LY6H, LYN, LYNX1, LYPLA2, LYPLAL1, LYRM2, LYRM4, LYRM9, LYSMD1, LYSMD2, LYZ, LZIC, LZTFL1, M6PR, MACF1, MACROD2, MACROH2A2, MADD, MAN2B1, MAN2B2, MAN2C1, MANF, MAP1LC3A, MAP1S, MAP2K1, MAP2K2, MAP2K5, MAP2K7, MAP6, MAPK10, MAPK3, MAPRE1, MAPRE3, MB21D2, MBLAC1, MBLAC2, MBOAT7, MCC, MCCC1, MCEE, MCF2L, MCTP1, MCUR1, MDP1, ME1, ME2, ME3, MEAK7, MECR, MEGF9, MELTF, MERTK, MESD, METTL13, METTL26, METTL3, MFF, MFSD11, MFSD6, MGARP, MGLL, MGMT, MGST1, MGST2, MGST3, MIA2, MIA3, MICAL1, MICAL3, MICU3, MIF, MIMS1, MIMS2, MINDY1, MIPEP, MISO1, MIX23, MKRN1, MKRN2, MLC1, MLEC, MLF1, MLIP, MLYCD, MMAA, MMAB, MMS19, MMUT, MNDA, MOBP, MOCS1, MOCS2, MOGS, MON1B, MOXD1, MPI, MPP3, MPP7, MPRIP, MPST, MPZ, MRAS, MRE11, MRGPRF, MRI1, MRM3, MRPL1, MRPL10, MRPL54, MRPL9, MRPS27, MRPS31, MRS2, MSH3, MSMO1, MSTO1, MT1G, MTAP, MTARC1, MTARC2, MTCL3, MTERF4, MTFMT, MTHFD1, MTHFD1L, MTHFR, MTHFS, MTIF3, MTOR, MTPAP, MTRF1L, MTRR, MTSS2, MTX3, MVD, MVK, MVP, MX1, MXRA7, MYCBP, MYDGF, MYH10, MYH14, MYH9, MYO1B, MYO1D, MYO1E, MYO5A, MYO6, MYOF, MYOM2, MYORG, NAA80, NAAA, NADK2, NAGA, NAGK, NANS, NAP1L4, NAPA, NAPB, NAPRT, NARS2, NASP, NAV1, NAXD, NAXE, NCALD, NCAM1, NCAN, NCEH1, NCK1, NCOA7, NDRG1, NDRG4, NDUFA6, NDUFAF1, NDUFAF2, NDUFAF5, NDUFAF6, NDUFAF7, NDUFB9, NECAB1, NECAB2, NECTIN1, NEDD4L, NEDD8, NEK1, NEK4, NENF, NEU3, NFU1, NFX1, NFXL1, NGEF, NHERF2, NHLRC2, NIBAN2, NID1, NID2, NIF3L1, NINJ2, NIPA1, NIPSNAP1, NIPSNAP2, NIPSNAP3A, NIPSNAP3B, NIT1, NIT2, NKIRAS1, NLN, NLRX1, NME1, NME2, NME7, NMNAT3, NMRAL1, NMRK1, NMT2, NOLC1, NOP56, NOP9, NOPCHAP1, NPEPL1, NPEPPS, NPM2, NQO1, NQO2, NRAS, NRBP2, NRDC, NRIP2, NRP1, NSF, NSUN2, NT5C, NT5C1A, NT5C2, NT5C3A, NT5C3B, NT5DC1, NT5DC2, NT5DC3, NT5E, NTM, NTPCR, NUAK1, NUB1, NUBP2, NUBPL, NUCB2, NUDC, NUDCD1, NUDCD2, NUDCD3, NUDT12, NUDT14, NUDT16, NUDT19, NUDT2, NUDT3, NUDT5, NUDT6, NUMA1, NUMB, NUP210, NUP50, NUP93, NXN, ODR4, OGFR, OLA1, OMG, OPA1, OPA3, OPALIN, OPCML, OPLAH, OPTN, ORC4, ORM2, OSBP2, OSBPL8, OSCP1, OSGEP, OXLD1, OXNAD1, OXR1, OXSR1, P2RX7, P4HB, PAAF1, PACS1, PACSIN1, PACSIN2, PACSIN3, PAG1, PAICS, PAK1, PAK4, PALD1, PALM, PALM3, PALS2, PANK2, PANK4, PANX1, PAPLN, PARL, PARP10, PARS2, PAWR, PBLD, PBXIP1, PC, PCBD1, PCK2, PCLO, PCM1, PCMT1, PCNT, PCP4, PCYOX1, PCYOX1L, PCYT1A, PDCD4, PDCD6IP, PDE12, PDE1A, PDE1B, PDE1C, PDE2A, PDE4B, PDE4C, PDF, PDHB, PDHX, PDIA3, PDIA4, PDK1, PDK2, PDLIM1, PDLIM2, PDLIM4, PDLIM5, PDPR, PDXK, PEAK1, PEF1, PELO, PENK, PEPD, PEX14, PEX5L, PEX6, PFAS, PFKL, PFKM, PFKP, PGAM2, PGD, PGM1, PGM2, PGM2L1, PGM3, PGP, PGS1, PHGDH, PHLDA3, PHLDB1, PHYH, PHYHD1, PHYHIP, PHYKPL, PI16, PICK1, PIGBOS1, PIH1D1, PIK3CD, PIP4K2A, PIP4K2C, PIP5KL1, PISD, PITPNB, PITPNC1, PITPNM3, PITRM1, PLA2G4C, PLCB1, PLCB3, PLCD1, PLCD3, PLCG1, PLCH2, PLCL1, PLCXD3, PLD1, PLD2, PLEC, PLEKHA1, PLEKHA2, PLEKHA5, PLEKHA6, PLEKHB1, PLEKHM2, PLGRKT, PLIN3, PLIN4, PLPBP, PLPP3, PLPP6, PLS1, PLSCR1, PLSCR4, PLXNA1, PLXNA2, PLXNA4, PLXNB2, PLXND1, PMM2, PMPCA, PMPCB, PMVK, PNKD, PNMA2, PNMA8B, PNP, PNPLA7, PNPO, PNPT1, POGLUT1, POGLUT3, POLR2M, POMGNT2, PON1, PON2, POR, PPA1, PPA2, PPAT, PPFIA2, PPFIA4, PPFIBP1, PPID, PPIE, PPIH, PPIL1, PPIL3, PPIP5K2, PPL, PPM1F, PPM1J, PPM1K, PPOX, PPP1R12C, PPP1R14C, PPP1R16A, PPP1R21, PPP1R37, PPP1R7, PPP2R2A, PPP2R5A, PPP2R5B, PPP2R5C, PPP3CC, PPTC7, PRDX1, PRDX2, PRDX5, PREP, PREX1, PRKAG1, PRKAR2A, PRKCA, PRKCB, PRKCD, PRKG1, PRKN, PRODH, PRORP, PRTFDC1, PRUNE2, PRXL2B, PSAT1, PSEN1, PSMB4, PSMB9, PSMD5, PSMD9, PSMF1, PSMG1, PSPH, PTCD1, PTER, PTGFRN, PTGR1, PTGR2, PTGR3, PTK2B, PTPA, PTPMT1, PTPN1, PTPN18, PTPRA, PTPRJ, PTPRK, PUSL1, PVR, PXK, PXN, PYCR3, PYGB, PYGM, QARS1, QDPR, QNG1, QPCT, QPRT, QRSL1, QTMAN, RAB18, RAB23, RAB24, RAB27A, RAB27B, RAB29, RAB37, RAB3B, RAB3C, RAB3D, RAB3GAP2, RAB3IP, RAB4B, RAB5A, RAB5B, RAB5C, RAB8A, RAB8B, RABEP1, RABEPK, RABGAP1L, RABGGTA, RABL2A, RAF1, RALB, RALY, RAP1A, RAP1GAP, RAP1GAP2, RAPH1, RARRES2, RARS1, RASA1, RASA2, RASA3, RASA4B, RASAL1, RASGRF1, RASGRF2, RBBP9, RBMXL1, RBP1, RBP7, RCAN1, RCHY1, RCN1, RCSD1, RDH11, RDH13, RDX, RECQL, REEP6, RELCH, RELL1, RELL2, REPS1, RETREG2, RETSAT, REXO2, RFK, RFT1, RFTN1, RGMA, RGS12, RGS6, RHBDF1, RHOQ, RHOT2, RHPN2, RIC8A, RIDA, RIGI, RIMOC1, RIMS2, RIN1, RINT1, RIPK2, RIT2, RLBP1, RMC1, RMDN1, RMDN2, RMDN3, RMND1, RNASET2, RNF123, RNF141, RNH1, RNPEP, ROBO1, ROCK1, ROCK2, RPA1, RPA2, RPE, RPH3A, RPL13, RPS6KA1, RPS6KC1, RRAS, RRAS2, RRM1, RRM2B, RRP12, RSU1, RTCA, RTF2, RTN1, RTN4, RUFY1, RUVBL1, RWDD1, RWDD2B, RYR2, S100A1, S100A13, S100A4, S100B, SAA2, SACM1L, SAMD4A, SAMM50, SAR1B, SARDH, SARM1, SARS1, SARS2, SART3, SAT2, SBF1, SBF2, SCAI, SCAMP1, SCAMP5, SCAPER, SCARF1, SCCPDH, SCFD1, SCFD2, SCG2, SCGN, SCIN, SCLY, SCN4B, SCP2, SCRG1, SCRIB, SCRN1, SCRN2, SCRN3, SCYL1, SCYL2, SDC4, SDHA, SDHAF3, SDHAF4, SDR39U1, SEC14L2, SEC14L3, SEC23A, SEC23B, SEC23IP, SEC24C, SELENBP1, SELENOO, SEMA4A, SEMA4D, SEMA7A, SENP8, SEPTIN2, SEPTIN3, SEPTIN4, SEPTIN9, SERAC1, SERGEF, SERPINB1, SERPINB9, SERPINF1, SESTD1, SFXN3, SFXN4, SFXN5, SGIP1, SGTA, SGTB, SH3BGRL2, SH3GL1, SH3GL2, SH3PXD2A, SH3PXD2B, SHD, SHMT1, SHPK, SIDT1, SIK3, SIRAL1, SIRPA, SIRT3, SIRT5, SKIC2, SKIC3, SKIC8, SLC13A5, SLC14A1, SLC15A2, SLC16A1, SLC16A7, SLC17A6, SLC1A1, SLC1A4, SLC20A2, SLC22A23, SLC24A2, SLC25A10, SLC25A12, SLC25A13, SLC25A15, SLC25A19, SLC25A22, SLC25A24, SLC25A27, SLC25A29, SLC25A32, SLC25A40, SLC27A2, SLC27A4, SLC2A11, SLC2A13, SLC2A5, SLC30A9, SLC33A1, SLC38A3, SLC39A12, SLC41A3, SLC44A2, SLC4A4, SLC4A8, SLC5A6, SLC60A1, SLC6A11, SLC6A12, SLC6A17, SLC6A7, SLC7A11, SLC7A2, SLC7A5, SLC7A8, SLC9B2, SLK, SMCR8, SMG6, SMIM12, SMPD3, SMUG1, SMYD5, SNAP47, SNAP91, SNCG, SND1, SNF8, SNPH, SNTB1, SNUPN, SNX15, SNX16, SNX19, SNX25, SNX27, SNX30, SNX32, SNX4, SNX6, SNX9, SOAT1, SOD3, SORBS1, SORBS3, SORCS2, SORD, SPAG7, SPARCL1, SPATA2, SPATA20, SPATA33, SPECC1, SPR, SPRYD4, SPTB, SQOR, SRA1, SRGAP3, SRI, SRR, SRSF9, SRXN1, SSB, SSBP1, SSH1, SSTR2, STAM2, STARD5, STAT6, STAU1, STBD1, STEAP2, STIM1, STING1, STK24, STK32C, STK39, STMN2, STMN4, STOM, STON2, STUM, STX17, STX1A, STX2, STX4, STX6, STX7, STX8, STXBP5L, STXBP6, SUCLG1, SUCLG2, SULT1A1, SULT4A1, SUMF2, SUN2, SURF1, SUSD2, SUSD5, SV2C, SVIP, SWAP70, SYN2, SYN3, SYNE1, SYNJ1, SYNJ2, SYNM, SYNPO2, SYNPR, SYT13, SYTL2, TAFA5, TAGLN3, TALDO1, TAMM41, TANGO2, TAOK3, TAPT1, TARS1, TARS3, TATDN1, TATDN3, TAX1BP1, TAX1BP3, TBC1D1, TBC1D10A, TBC1D13, TBC1D15, TBC1D17, TBC1D4, TBC1D5, TBC1D9B, TBCA, TBCD, TCP11L1, TDRD7, TDRKH, TECPR1, TECPR2, TEFM, TENM4, TERF2IP, TESC, TEX264, TFAM, TFB1M, TFG, TGM2, TGOLN2, THBS4, THEM4, THEM6, THEMIS, THG1L, THNSL1, THNSL2, THOP1, THRAP3, THSD7A, THTPA, THUMPD1, THUMPD3, TIAM2, TIGAR, TIMCC, TIMM13, TIMM21, TIMM44, TIMM9, TIPRL, TKT, TLN2, TMA7, TMCC2, TMED5, TMED8, TMEM106B, TMEM109, TMEM119, TMEM120A, TMEM120B, TMEM132E, TMEM141, TMEM160, TMEM163, TMEM177, TMEM230, TMEM231, TMEM245, TMEM25, TMEM266, TMEM33, TMEM38A, TMEM43, TMEM51, TMEM65, TMEM70, TMEM94, TMT1B, TMTC4, TMX3, TMX4, TNC, TNFAIP2, TNS3, TOM1, TOM1L2, TOMM34, TOMM70, TOR1A, TOR1AIP1, TOR1AIP2, TOR1B, TP53I3, TPBG, TPD52, TPD52L1, TPD52L2, TPMT, TPP1, TPP2, TPPP, TPPP3, TPRG1L, TRAF3, TRAF6, TRAP1, TRAPPC4, TRAPPC5, TRAPPC8, TREX1, TRIAP1, TRIM2, TRIM25, TRIM36, TRIM4, TRIM65, TRMT61B, TRMU, TRNT1, TRPM3, TRPT1, TRPV2, TRUB1, TSFM, TSLIG3C, TSPAN14, TSPAN15, TSPAN8, TSPAN9, TSPO, TSPYL5, TST, TSTD1, TTC19, TTC38, TTC39B, TTC5, TTLL12, TTYH3, TUB, TUBA8, TUBB4A, TWF2, TXN, TXN2, TXNDC12, TXNDC17, TXNDC5, TXNL4A, TXNRD1, TYK2, TYMP, TYW5, UAP1L1, UBA2, UBASH3B, UBE2O, UBE2Z, UBE3B, UBQLN4, UBR7, UBXN2B, UCHL3, UFL1, UGDH, UGGT1, ULK3, UMPS, UNC13C, UNC45A, UNC5A, UPF3A, UQCC6, UQCR10, UROD, UROS, USP39, USP47, USP8, UVRAG, VAC14, VAMP1, VAMP5, VAPA, VAPB, VARS2, VAT1, VAT1L, VCAN, VCL, VIPAS39, VKORC1, VPS13A, VPS13C, VPS33B, VPS36, VPS4A, VPS50, VSNL1, VSTM2A, VTA1, VWA5A, VWA7, VWA8, WARS1, WARS2, WASHC2C, WASHC4, WBP2, WDFY1, WDR17, WDR37, WDR41, WDR45B, WDR47, WDSUB1, WFS1, WIPF3, WIPI1, WIPI2, WWOX, WWP2, XPNPEP1, XRCC6, XYLB, YARS2, YEATS4, YOD1, YWHAH, ZC2HC1A, ZC3H7A, ZC3HAV1, ZFYVE1, ZMPSTE24, ZZEF1
Column: supplementary_tables_ddae168.xlsx-S22-Raw_Data

Paper: PMC11780873 (part 2 of 2)
